Paper: PMC11060723
Source: Rummagene, which extracts columns of genes from supplementary tables. Genes are given as human symbols even where the study used another organism, and not in the table's order.

Column: jci-134-178616-s232.xlsx-Fig_S4B-Unnamed_0
Genes (5): CXCL1 CXCL10 CXCL11 CXCL5 CXCL9
